Paper: PMC12111444
Gene lists read by software from the paper's tables and supplementary files (Rummagene). Names were converted to human gene symbols, whatever the organism studied; row order is not kept.

Column: genes-16-00585.nxml-Table_1-Gene
Genes (5): EXOSC3 EXOSC8 EXOSC9 SLC25A46 VRK1
